Paper: PMC8952960
Gene lists read by software from the paper's tables and supplementary files (Rummagene). Names were converted to human gene symbols, whatever the organism studied; row order is not kept.

Column: v1.xml-Table_S1-Protein; v1.xml-Table_S2-Protein
Genes (7): CPOX, RIDA, IFIT5, SIN3B, IFIT1, SIN3A, GSTT2B
